Gene lists read by software from the paper's tables and supplementary files (Rummagene). Names were converted to human gene symbols, whatever the organism studied; row order is not kept.

Genes (189): ABCD1 ACTR2 ADAMTS15 ADAMTSL1 AP4S1 APOBEC3B APOD APPBP2 ARF1 ARF6 ARPC5 ATG9B ATP11B ATXN2L BCL2 BCL2L1 BCL2L11 BCL3 BIN3 BOC C6orf58 CA11 CASP9 CDK13 CES5A CHADL CHML CLCN4 CNPY3 CNTROB COPRS COPS6 CSE1L DCP1A DDX3X DERL3 DESI1 DMRT2 DNAH3 DNAJB11 DND1 DPPA4 DRD3 EHD1 ELFN2 EMC10 EPS8L2 ERCC1 ETS1 FBXL18 FBXL6 FBXO34 FMO4 FSCN3 FUT6 GCN1 GLTPD2 GNA11 GNAQ GPR3 GSS GTF3A HACD1 HDHD3 HMGA1 HNRNPA3 HYDIN ICA1 IDS IGFBPL1 KCTD15 KDM3B KDSR KIZ KLHL9 KLRC3 KRAS LIM2 LOC730098 LPCAT3 LRRC38 MAMSTR MARVELD1 MAZ MCCC2 MED30 MED4 MMP9 MORN1 MRFAP1 MRPL37 MS4A1 MSN MTHFR MTMR6 N4BP1 NAA15 NADK NCOA1 NECTIN4 NEIL2 NIBAN2 NKAIN4 NUCKS1 NUMA1 OLAH P4HB PAPPA2 PARL PARVA PCLO PGD PHLDB3 PLEKHA6 PLEKHG5 PNISR POLDIP3 POLG PPP1R11 PRIM2 PSG3 PSMA4 PTP4A3 PTPN18 PTPN23 RAB12 RANBP1 RASL11A RBM20 REG1A REST RGS14 RHNO1 RHPN1 RLN2 SCAF11 SCYL2 SEC23IP SESN2 SLC35E2B SMARCA5 SMC2 SMIM12 SNTB2 SON SP100 SP2 SPG11 SPIRE2 SRCAP STEEP1 STK24 SVEP1 SYF2 SYT13 SYTL3 TAF10 TARS1 TENT4B TFAP2E TKFC TLE4 TLE5 TMEM138 TMEM40 TPP1 TRPV6 TTC22 TTC3 UBE2Q1 URB1 XBP1 ZBTB10 ZBTB7A ZBTB7B ZC3HAV1L ZER1 ZFAND3 ZNF410 ZNF426 ZNF483 ZNF551 ZNF562 ZNF641 ZNF780B ZNF800 ZNF850 ZNF880 ZNG1A
Column: pone.0088661.s002.docx-0-Symbol
Caption: One hundred and fourteen of these were significantly up-regulated, and 91 were significantly down-regulated (**Table S1**)  Significantly differentially regulated genes in fetuses of obese versus lean women in the second trimester.(DOCX)  Click here for additional data file

Paper: PMC3928248
